Source: Rummagene, which extracts columns of genes from supplementary tables. Genes are given as human symbols even where the study used another organism, and not in the table's order.

Genes (188): ATP1B2, XDH, FAM161A, C3, CHAT, TPO, MFN2, SLC12A6, SGSH, EDA, COL11A2, TTC8, SLC25A12, FNIP2, STK38L, CLN5, F7, GDNF, SLC7A9, G6PC1, PITRM1, NEB, COL9A2, NSDHL, CRHR1, COL7A1, MSTN, F9, SCARF2, PPT1, CAPN1, RPE65, VWF, IGFBP5, PDP1, IMPG2, AMHR2, VDR, SLC4A3, DMD, SLC13A1, ATF2, CNGB3, ATP13A2, AKNA, ALPL, IQCB1, RAB24, VPS11, GJA9, ARSG, SEL1L, TUBB1, RAG1, INPP5E, SLC37A2, F8, CNGA1, VPS13B, PDE6A, SERPINH1, ABCA4, RHO, RPGR, SLC2A9, KCNIP4, CCDC66, ANO6, COL1A2, PIGN, COL4A4, MPO, CLN8, HEXB, HCRTR2, GFAP, PKLR, DNM1, F11, TECPR2, KRT10, L2HGDH, ITGA2B, SUV39H2, SCN8A, NPHS1, PDK4, ITGA10, HES7, ABCB1, COL4A5, FAN1, GP9, KCNJ10, MYH9, SBF2, CNGB1, NECAP1, MTBP, CNGA3, GLB1, POU1F1, P2RY12, RPGRIP1, RASGRP2, SACK1G, RBP4, PKD1, GUSB, PFKM, CAT, SPTBN2, MERTK, NIPAL4, PRKDC, SAG, SOD1, CCDC39, SERAC1, FERMT3, GRM1, TNXB, KRT16, CLCN1, MTM1, SLC27A4, EXT2, SPTB, RAB3GAP1, MKLN1, ANLN, PNPLA1, HEXA, FLCN, PTPRQ, BCAN, ENAM, CUBN, MFSD8, FAM20C, HACD1, NHEJ1, ATG4D, ADAMTSL2, SLC6A3, MYO7A, LOXHD1, GALC, SGCD, PDE6B, BIN1, CHRNE, PRCD, DIRAS1, AGL, LAMP3, PLP1, ADAMTS20, KCNQ1, PLG, FGF4, NME5, BEST1, NPHP4, ADAMTS17, SIX6, TTN, SLC19A3, COL6A1, VLDLR, IL2RG, MOCOS, KLKB1, SLC3A1, NDRG1, SNX14, PLA2G6, RBM20, DLX6, LGI2, IFT122, APRT, SLC35D1, BBS2, TGM1, ADAMTS10, SLC5A5, RETREG1
Column: pgen.1010651.s001.xlsx-Sheet1-Unnamed_5
Caption: the mixed breed population and 6 (2.9%) to the purebred population (Fig 1A and **S1 Table**)  Allele and genotype frequencies, and prevalence ranks for 250 screened variants in the full study sample.(XLSX)  Click here for additional data file

Paper: PMC9997962
